Source: Rummagene, which extracts columns of genes from supplementary tables. Genes are given as human symbols even where the study used another organism, and not in the table's order.

Genes (8): ATP5PF, CD1A, CD4, F3, F5, F7, F8, F9
Column: IJD-67-488.nxml--Unnamed_7
Caption: (49.5), both clinically and dermoscopically. Finger nail was more frequently involved than toe nail [**Table 3**]  Clinical and dermoscopic correlation of nail changes in psoriasisF4, F5T5F6F4T6F8F5T4F3F9F7

Paper: PMC9971798
